Paper: PMC3604632
Source: Rummagene, which extracts columns of genes from supplementary tables. Genes are given as human symbols even where the study used another organism, and not in the table's order.

Column: fgene-04-00038.nxml--Symbol
Caption: official names or gene symbols [see HUGO Gene Names Committee HGNC (Seal et al., 20**1**]  Inconsistency in gene “names” and locationsFAIM3PIGRFCAMRADRA1AADRA1BADRA1D
Genes (6): ADRA1D, FCMR, PIGR, ADRA1B, ADRA1A, FCAMR
